Paper: PMC9869173 (part 1 of 2)
Gene lists read by software from the paper's tables and supplementary files (Rummagene). Names were converted to human gene symbols, whatever the organism studied; row order is not kept.

Column: DataSheet1.xlsx-Table_S4-Unnamed_4
Caption: Click here for additional data file
Genes (285): TRAF6, SHROOM3, SOX5, VPS26C, CYRIA, MSI2, RIPK4, SLC22A23, PHACTR2, ZBTB8B, TMEM242, KITLG, KIRREL1, AKT3, MYLK, MYO5C, CDC42SE2, CDH8, MAML2, SSR3, FBXO36, SCN3B, SLC25A13, SLC16A14, PCDHA13, CNTFR, TIPARP, SAMHD1, RC3H2, IRS1, TRPA1, CACNA2D3, REL, TMEM178B, BMP2K, PTPRN2, MYZAP, CTR9, CPA6, RERE, RUNX1, SLC60A1, RIPPLY3, DGKH, GRIP1, CLDN16, RBL1, ZFP37, ATP6V1C1, ZNF362, KCNAB1, NUCB2, TANC2, LRP1, BCAS1, ALCAM, CLDN1, GPR33, THNSL2, ADCY8, GRID2, GKN1, DACT1, DRAM1, LPXN, PDE4D, TMEM184C, SETMAR, ARHGAP15, SLC9C1, KLHL31, BTLA, DYRK1A, TRA2B, ARHGAP25, CD200, HS6ST3, DGKE, GGTA1, TMPRSS5, PRKACB, HCRTR2, KCTD16, MARCO, ARHGEF3, DPP6, PLG, CCDC50, LYRM7, LAMA2, KCNA4, LPAR3, SH3GL2, MAGI3, RALGPS1, MYCBP2, FGD5, N4BP2, SHISAL1, OSBPL1A, TENM2, MECOM, NR3C2, PRR5L, CDK18, SPG11, USP28, NDST4, ARHGAP24, CTTNBP2, ARHGEF7, SLC25A21, DNAAF4, FGD4, QKI, GRXCR1, HLCS, RBBP8, SULF1, LPAR1, KIF13B, FARS2, LRBA, ZC3H4, ERMP1, IFNGR2, SMIM15, DNAI1, NUBPL, DPYD, OCIAD1, PARVB, ADGRL2, ME1, ADARB2, ARFGEF1, TMEM50B, KEL, GRIK2, PPP3CC, TUT7, EPAS1, EDN1, OCIAD2, YIPF4, RAD51B, BIRC6, PARVG, ANKRD28, LARP4B, NIBAN1, EFNA3, FRMD3, ZDHHC14, MRPL3, PARD3B, TTC3, CD36, MACROD2, PAPOLG, CABLES1, ARHGAP5, MLANA, TTLL7, ANTXR1, KIAA1328, KCNMB2, TEX29, TIMD4, OR5L1, GNAQ, MYO7B, ZNF469, PDE11A, POU1F1, MYH15, CD5L, GALNT10, KLF12, CCDC73, ST3GAL3, OR6V1, ERC2, PEX7, LARP1B, BRIP1, RTL6, PRICKLE1, EN1, ZNF236, TRIM62, DTWD2, LIN28B, ACOT7, PRKCE, SCG3, RAB2A, WASHC3, PSMF1, PIK3C3, CPLANE1, PROKR1, SLCO5A1, VWA8, KCNB2, CGNL1, POU6F2, TNFRSF21, NTAQ1, PDE1C, TLE1, ASH1L, POC1B, KCND2, SNX2, SNX24, NALF1, GNB5, CLSTN2, SLC22A3, UFM1, MFAP3, FGF12, ARHGAP8, GTPBP8, ITFG1, CACNA1G, NTNG1, ATP2B1, NFIL3, SAE1, TUFT1, FOXO3, RAP1GAP, CCDC182, FNDC1, PHF21A, EYA1, PRR5, CNTLN, NSUN6, SPOCD1, SLC39A14, EFNB2, FAR2, PLPP1, CDYL, EPC1, DNM1L, ZBTB40, CHDH, PTMA, GAREM1, SAMD12, NUP155, RNF217, AMFR, AUH, DMXL2, CNTN4, DIP2C, SP140L, SCN11A, MAP3K5, ZW10, ZBTB8A, SDCCAG8, GOLIM4, DENND4A, CD96, TNR, RIMBP2, SAMM50, CBLN2, ST3GAL6, ATP8A2, SLC4A5, SHISA2, SLC8A1, PLXNB1, EXOC4, CELSR1, BBS2, MDGA2, PUM1

Column: DataSheet1.xlsx-Table_S5-Unnamed_4
Caption: Click here for additional data file
Genes (1089): FSTL3, LAMTOR1, TRIP12, EBF1, APOBR, TPRG1L, TEAD1, RNF31, AGT, NEXN, FANCA, SOX12, GTF3C2, GPD1, GNPDA1, SDHB, PYM1, ACBD6, CHRM3, SYCE3, PRR30, TTYH2, FKBP11, ADM2, SBNO2, CNTN5, ASCC3, CD47, MIDN, MZB1, PLAG1, DAB1, CTBP2, ECSCR, GTF3C4, TRAF1, EIF4EBP3, FMO5, FBXW4, PPM1G, NOTCH3, YPEL3, PIGU, TSR1, ASPSCR1, DPP10, UBXN1, INHBA, RBM15B, DPP4, CHD3, VSTM5, KNSTRN, CCNL2, TANGO6, NSD1, MINDY2, GIMD1, CAMTA2, TNFSF8, NXPH4, ST3GAL5, JMJD1C, HBEGF, AMHR2, MPHOSPH8, IRF4, CIAO2B, CLOCK, REL, ALG5, MIEF2, FBXO36, STRADA, CTNNA1, ADAMTS6, TCF12, DPYSL4, CPLX3, SLC9A5, UBE2W, MCC, DISP2, PTOV1, HOXA2, EFEMP1, TNRC6A, BLCAP, LMBR1L, ABHD15, NAB2, KLHDC7B, HNRNPUL1, DENND1C, GPBP1L1, LRRC36, DPCD, EHBP1, MAVS, PGAP2, SH3GL1, TTBK2, BRAP, JAK2, HOXC6, CDH16, DCXR, RASAL3, NXN, CBX8, RNF123, SMCHD1, IZUMO4, UBE2D2, MGAT1, MYBBP1A, DEUP1, TBX19, APCDD1L, TSPAN19, TRIM8, MATCAP1, ZBTB34, PHKG2, IL13, GXYLT1, MAPK8IP2, KDM2A, FBXW5, TCEANC2, PGR, SNX17, DNALI1, CRTC3, SCAMP4, ADGRL2, ZNF654, SPATA2L, ICAM3, ASIC2, EIF5A, AXL, GRIA4, TAB2, DNAI2, ZBTB21, SUPT20H, KDM3A, CHAF1A, ZC3H6, LENEP, BAZ2B, NPLOC4, CSNK1G1, SOX5, PRKCE, CASZ1, DOT1L, SHANK3, CIMAP1B, KLF16, CRB3, BACE1, ICAM1, ATF7IP2, CAB39, REC8, SKI, ZBTB4, HERC2, TUBB1, SHMT2, LRRN4CL, DDX31, TBCC, FKBP5, RPS6KA5, PRKAG1, TEF, ONECUT3, GRM7, ABHD1, CXCR5, GNA13, NEMP2, RELCH, GPATCH8, MAGI2, MTCL3, BTBD2, CIRBP, SNX14, HEMK1, MAST1, WRAP73, TAF1D, PLD3, DYNLT2, IL4I1, MECOM, SRCAP, ANKRD13D, RNF214, SGSM2, HNRNPUL2, GDPD3, NFS1, TOB2, CSF1, MPV17, SRRM2, CC2D1B, ATF7, PICALM, USP50, SBNO1, SNTG2, HIPK4, PCLAF, ARID1B, MAP3K2, IGFBP3, CPNE9, ZFAND4, SPATA24, PMPCA, SFSWAP, JSRP1, SUCNR1, ADGRF3, ANAPC11, PHF21A, DIP2C, FBXO24, KPNB1, FTSJ3, DNAJB4, LZTS3, CCDC183, EPHX3, TP73, PTPRZ1, RASGRP2, MRPS26, HOXA13, GCDH, ANXA10, BTRC, ZFHX3, PYGM, SLC4A10, MRPL15, OGA, NFIX, CEP41, RNF40, IRF9, FEN1, CHRM2, PRELID3B, AIMP1, LIN52, TRPM7, PCNX1, BSN, GPCPD1, MYCBP2, ARSA, KCTD19, INSIG2, TP53I13, CTNNA2, USP8, SEMA5A, POLR2A, ATP8B4, POM121L2, ITGA2B, AKT2, PABPN1L, ZMYND11, PRPF38A, TRAF2, AMIGO3, ARID2, ENO3, ARHGEF12, CCPG1, CREBBP, TMEM88, TNFSF9, SPRY1, NPB, ORC1, CXXC5, SLC30A3, SPAG4, ICAM4, RSBN1, EFCAB3, ZMYM2, OCA2, PTPN22, TNR, TNK1, MTMR11, ATXN2, CSNK1G2, RABL6, TBC1D17, SHC1, PIAS4, MALT1, RBL2, KLHL8, ZNF451, CCDC97, TMEM256, CS, SULT1C4, MTMR4, ITSN1, KIF5C, NFATC3, PPP2R3A, KCNIP2, TADA3, GLIS2, TEX14, TMEM258, IRS1, CCDC17, ASIC5, RALGPS1, CRLS1, PHTF1, KBTBD3, PFDN1, MEGF6, HDGFL2, TCF23, ZNF407, IP6K1, LRRIQ1, NCAPH2, RNF111, ZCCHC3, SFT2D2, MYADML2, COPE, IL20RA, EVX2, DST, NRBF2, TMEM240, LRP1B, EBI3, LLGL1, FHOD1, SLC23A1, SOS1, GNG3, S1PR2, ACAP1, ALYREF, SLC5A6, GNRH2, THSD7A, XPR1, CYLD, PDE3B, HOXA5, REXO1, TRIM23, SAE1, CES4A, FLII, FAM168A, AKR1A1, STK11, TRA2B, MED1, SCUBE3, VPS13B, DNAH14, TRAPPC2L, RBFOX2, THG1L, CHKA, NUP98, DNASE2, ZBTB7B, RALGAPA1, R3HDM2, NIPA1, TANC2, ESRP2, SSU72, AK8, KIAA0408, RABL2B, SMCR8, PHKB, EXOC6B, PRTG, GNL2, MAP1LC3A, LSMEM1, SMARCD1, FMO2, RHOH, FAM120B, PSD, PDE8A, TMEM229A, BZW1, STAC3, CD44, OTUD7B, RPP25, CAMK2D, AKT1S1, FOXP1, DNAJC18, TMEM60, SETD9, TOP3A, ARHGEF4, ENTPD7, KITLG, DOCK3, PSME1, ENPP7, PEX14, PHPT1, RRM1, TBC1D2, MRPL4, PRPH2, NDUFV2, PNKP, SRPK1, BCL11A, NFAT5, NPEPPS, MRPL20, NOL3, CACNA2D2, ST7, UPF1, SLC26A8, TTC9B, KLHL2, MAFG, IQCB1, RTN4RL1, AMH, ROS1, MED17, CDHR4, CPVL, MAP4K2, PPIL3, SPMIP11, PCED1A, MYRF, PROB1, TRPM3, SIRT7, CBX4, DMBT1, ADAM21, MNT, PCYT2, MAMDC4, INHBC, DUS1L, LIN7C, KCNMB3, SMARCD2, TMEM95, SMURF1, NEBL, NCF4, ZGLP1, BNC2, LRRTM4, EVI2A, POLL, RYR2, HOXA6, PALM, AHR, VPS13D, SLC35F5, OXR1, SZRD1, CGGBP1, CDK10, NDN, NSD3, DDN, CORO2A, ZNF410, LMAN1L, PSMB1, ZDHHC1, CCDC47, VWA1, TUBAL3, PGLYRP2, DRC2, INSM2, EMC9, ACR, WNT1, FDX2, WWP2, FGF11, MEAF6, KDM6B, AURKAIP1, PDE5A, COQ10A, GJA10, RFX3, MED25, STIM1, STX16, FSCN2, LIMS2, CDK12, PCDHAC1, TMTC1, SESN1, PSME2, FAT3, TFR2, TFEC, TBP, STX17, MYO7B, WNT10B, RSBN1L, WDFY4, SNRPC, RNF227, PDP2, RAD51C, LGSN, JARID2, BRD4, DYNLRB1, COXFA4L2, AFAP1L1, PSMD14, SHMT1, FADS1, PSPC1, PCDHB7, UBA7, PCDH12, FBXL15, BTNL9, NR2E1, TMEM165, PLEKHJ1, HERC1, CCNP, CARD9, TAOK1, BIN1, MYO1G, PRX, TMEM135, IRF2BPL, APEH, KLHL1, STAP2, PTPRA, CEP295, SMOX, ENTR1, DVL1, ERMARD, TCEA1, TNFRSF11A, FAM168B, FAM219B, ZFP3, PCBP2, GPR142, PAN2, ADAT3, ATP13A2, HOXD4, CLK1, MED12L, TLE2, SCMH1, LARP4, ERCC3, KAT7, PCDHB15, KHDRBS2, HOXA4, NUMA1, NEURL4, NF1, CTSO, SSH3, L2HGDH, STAT6, P2RY13, INCA1, PAPPA2, PIGB, KIF19, STXBP5L, HIBADH, SRL, TDO2, EIF2B4, DLG1, CTSZ, EIF2B3, CENPX, RAC3, SUCO, OMG, SAP25, PAPPA, RASSF8, MAP3K10, CALR, TNPO1, PSMC5, HOXD8, NAA38, MEST, KMT2C, PUS10, YJU2, PLEKHB2, PPWD1, TRIM54, PRSS33, CNPY2, CHD9, GPX4, ARF3, DPH1, LRCH4, FITM1, THAP2, HOXA9, ZEB2, MIER3, ZNF792, UTRN, SF1, HOXD11, SP3, SPAG7, DOCK7, ZC3H12A, OGG1, GPR17, ICAM5, CDH2, ZNF276, LYL1, ADRA1D, AKAP8, PPP4C, NASP, HOXC8, TMEM278, KIF1C, STX6, SIL1, MFSD6, TRIL, COPG2, FAAP100, UCN, CLINT1, FAM221B, EAF2, BLTP1, CISH, ATOH8, NPR2, VPS9D1, ALDH6A1, DDX42, CASP8AP2, ZFAND3, GALNS, FLAD1, UVRAG, MIB2, HADHA, SLC25A23, PLIN4, ADAM20, EXOSC8, NUP153, PCYOX1L, CBFA2T3, PLIN5, UBXN6, IQGAP1, TBKBP1, CHMP3, ZFC3H1, CUEDC2, TMEM69, HOXA3, NPEPL1, ATP8B3, PHTF2, SERTAD1, DMAC2L, MYB, HOXD9, PHLPP2, LRRC7, DRC9, ABHD17A, LSM11, KIAA1614, CDKL1, LUZP1, ZNF76, LMAN2, TRMT1, RAD50, PFN1, TSLP, PUM2, UBR2, UBOX5, RBM6, FNDC10, CEP57L1, ELOB, FAM117A, GRN, SUFU, WDPCP, RAD18, PEAK1, ROR1, DNLZ, NBEA, SNAI3, WWP1, ATP5F1D, SCP2, ADAM32, KIT, PLA2G15, IVD, SCAMP2, AFG2A, COG2, ELFN2, TRAIP, MOSPD3, ANKRD65, TWSG1, TSPAN8, UBQLN1, EDF1, EPHA6, HINT2, FBXL8, ZNF804B, TRIP11, BOLL, SPAG8, DCAF16, ACTG1, HOXC10, CBARP, SNIP1, KCNIP1, CHRNB1, VPS16, FSD1, ARMH3, SOX30, CLIP1, TRIB1, DNMT1, MARS2, INKA1, SIN3A, BCL9L, TLE6, NCAPG, SRA1, CA10, NIPA2, CA5A, BEND6, DUSP22, COQ6, MAD2L1, FBXW8, DCAF11, PIGBOS1, CAMK1, SMARCE1, POLRMT, RNF126, ANKRD24, PREB, CKS1B, FZD7, PLSCR3, MPND, BRPF1, CTDSPL2, BAZ1B, ERC2, TMEM192, STARD9, VTI1A, YAF2, SRR, C8G, DNAJC5G, CERS1, WDR70, KCNT2, CCT8L2, MIOX, GRK2, HUS1, CUTC, DGKA, RAVER1, RBM5, JMY, FAABTP, MDM2, FAM161B, CES2, FAM193A, SI, BCAS3, ITCH, C1R, BHLHE41, MOB3A, CCNT1, HIC1, SLC7A5, ZIC1, SUGCT, LRIF1, FARSA, RNF166, REEP3, LRRC45, ZIC4, PRSS57, SEL1L, SPEN, GPS2, RAD54L2, CYFIP1, CLN3, TRADD, RHOG, MXRA8, BLTP3A, ZNF609, GFPT1, HOXC9, RRBP1, NFKB2, PPM1E, GPSM1, DLG2, PTPN12, DAG1, LARP1B, MANF, DHH, CSKMT, HSF4, ATP5F1E, DCAF1, AP3D1, NCOA2, ZBTB7A, PRSS16, PANX1, NELFCD, CDK13, HOXD12, CTU2, SPNS2, PCDHB8, STING1, GBF1, DEF6, CAD, SH2B3, DCST2, PHF19, RFTN2, GIT1, STK32C, ZNF30, AMBRA1, PIK3CA, HOXD13, ZFP62, TINAG, ARMC2, PCDH9, ULK3, NR1H4, NET1, HPSE2, MAN2C1, NOTUM, NNAT, SMG6, NOB1, C5, PYCR1, CCM2, ATRAID, SMIM33, ANKRD12, IGFBP1, PCSK7, SV2A, RASA2, EVI2B, METTL16, XPO1, RANBP3L, DSTN, FZD5, TEX264, PURB, CHKB, ATG5, MED13L, TMEM265, FGF22, TBX6, RGMB, TMEM132D, HOXC5, MMP23B, ZNF827, RHEBL1, HOXA11, HAO1, SLC35G6, PTPN9, SLC71A2, BSCL2, MST1, PCDHB10, TFAP4, AMER3, MAPK3, APBB3, TSGA13, HDAC9, PCOLCE, KLHL27, GIPC2, ALKBH5, APPBP2, OTX1, AJM1, TUBB4A, FASTKD5, GALNT13, GMPPB, LCORL, SF3A2, CBFB, LRCH3, MPI, SLTM, HADHB, FAM171A2, GOLGB1, MCF2L2, ALPK2, SKP1, NEK7, PIEZO1, TRIP4, HSD17B4, MDN1, HACE1, RCL1, RGS14, DNAH2, MCM8, CFAP119, BBS7, DNAAF4, GRPEL2, B3GNT9, HOXA1, CDAN1, NLGN1, ALDOA, LYN, DENND4A, RAB35, TMEM102, LMF2, KMT2D, HOXC4, DIPK1A, DDX6, CBX2, GDF1, LRP1, KLF1, P2RY12, RRAD, LRRC27, GPS1, CPT1B, LYPLA1, RNF14, SOX2, IL27, SF3B4, HEPHL1, PTGR2, OVCA2, RASEF, TPPP3, MAP3K12, RB1, HOXA10, ZNF513, SYCE2, GATAD2B, ANGPTL3, PLEKHG4, HOXD10, NCOA3, IFRD1, WIZ, KCTD11, PAPOLG, SPECC1, RPGRIP1L, HPS6, SOBP, PTPRM, PROC, SBF1, FOXP2, AKAP8L, PRR13, HOXA7, BOLA1, BRIP1, GCN1, C1S, FUBP1, NACC1, NLGN2, AUTS2, PPP6R2, TCF7, CRYBG3, SNAPC4, DTNBP1, EEF2, ITFG1, ONECUT1

Column: DataSheet1.xlsx-Table_S7-Unnamed_4
Caption: Click here for additional data file
Genes (1499): RTN4RL1, RASAL2, CAMK2D, NAAA, ZFHX3, CXCL6, HPCAL4, KCNJ3, VPS53, PRDX5, HAGH, APLNR, EHMT1, PET117, WDR74, DNAJB6, DTNA, CPLANE1, FAR2, SLC16A12, PSTPIP1, DGKI, NDUFAF2, KLF9, NTN4, HNRNPA2B1, CPNE7, PLCB3, NR1H4, SLC45A2, ARHGEF19, SKIC8, HOXA6, VAX1, PPL, SIX3, IPPK, LRRN3, ZNF792, GRB10, LANCL2, GPR180, GNB1, KCNA3, CTBP2, SEC63, FRMD1, SNX3, NAGS, PGBD5, TM9SF3, PIK3CG, GIPC1, MRPL4, SELENOK, PRPF40A, SLC22A23, TBL1XR1, PTPRM, NTF3, BSCL2, GRIA1, BTRC, SPRED1, TTC23, PPBP, PPP1R3C, ANGPTL3, PLCH1, SAR1B, ZNF593, NLGN1, MBD4, MSRA, MSX1, POLH, BRSK1, NOVA1, PRKN, FGF12, VNN2, NDUFV1, SLC39A11, VOPP1, PDE1C, GALNT2, KCNA2, RPS6KA5, GPATCH4, SACM1L, ELOVL6, CLEC1B, GRIK1, RNF11, ACBD6, PLXNC1, ATP2B1, CNOT4, SUSD3, APLF, GKN2, TAF1D, NAF1, TNFRSF17, MMP23B, CEP128, CCDC70, REXO1, RSPH10B, MCUR1, SLC8A1, HNRNPR, SSPN, FOXJ2, PITX1, ENTREP2, ZNF436, RNF133, C1QTNF7, RALGPS2, RNASEH2B, PAN2, AFG1L, LRMDA, IMMP2L, CLSTN2, CYS1, UBR2, CDCA7, PIP5K1A, RNF214, IWS1, THSD7B, MRTFA, SLC18B1, GRID2, VTA1, NACA, NPAS2, TSC1, ANKRD61, ROM1, MKS1, CD7, TMEM221, HNRNPF, CUBN, RPSA, SLC3A2, PTPN22, PPEF2, PRTFDC1, KIF13A, PPFIBP2, VWF, BRAT1, SDHAF4, CACNA1D, CBX3, SELENOV, FOXP2, EIF4E2, SDAD1, GPLD1, CMTM4, SEPTIN9, SBF2, FXYD4, CSNK1G3, EPS8L2, AASS, SMIM15, NKX2-3, ATN1, BMP2, INTS11, TMEM132C, LRRC7, AJAP1, SLCO3A1, PLA2G4A, RWDD2A, PPID, IFIT3, MEGF11, TJAP1, GDNF, SPOCK1, ATF7IP2, RXFP3, CA7, PODN, ANO2, GANAB, CORO2A, CLDN17, ARHGAP45, TICAM2, RHO, CHRND, GADL1, DPP6, NHLRC1, RAD51AP1, SCN2A, SMARCA2, MEIS2, DMAC1, ARSG, ZBTB32, SF3B4, ABCC6, DOP1A, TNFSF9, LMO7, UPK1A, NFKBIZ, GPATCH2L, LIX1, E2F2, USP8, SHLD2, BOC, IDNK, DNMT1, NFATC3, TSPAN8, PSMB4, GFY, HMOX2, LFNG, UBQLN1, HLTF, TALDO1, CBLN4, TBC1D32, ST6GAL2, CLCN3, ABHD6, NBR1, SCUBE1, ZFP36L2, KLHL6, ME1, CCK, TRIM36, TMEM179B, RB1, ITGA9, MCTP1, PHC1, MSTN, LAMA2, TEX264, ANKRD65, PGM3, C3AR1, HMGCLL1, SLC2A3, SMKR1, EPDR1, VPS50, SLC9A8, TRHDE, TAT, SMG7, HMGN1, CATSPER4, TEKT5, ASAP3, HIC1, GPR158, VKORC1, ZSWIM6, NAXE, UNC5B, CEMIP2, UBE2QL1, CATSPERZ, CMKLR2, PRSS36, EPO, ARL2, CNPY2, USP15, TRPM3, TRPC4, ITGA2B, DENND2D, TRNP1, THAP4, TIAM1, NCKAP1, BRDT, GRM5, ACYP2, CXXC1, CDK6, SLC25A23, IL37, RPL13, PAH, TMEM80, USP42, TMEM214, SH3BP5, CEP164, ZNF174, LONP2, ARSJ, LEF1, SNAPC4, SETBP1, STPG1, POLR3F, KIFAP3, IPCEF1, TAS2R1, STRIP2, PARD6A, EPRS1, HYCC2, PDK2, NUMA1, DENND1C, SMCO1, LAMTOR5, VEGFB, RAD54L2, TTBK1, IGFBP1, TECPR2, MLH1, GRIK2, FBXL7, RFTN1, NFKB2, TDO2, FMNL2, TENT5B, FSBP, DCAF1, BCL2, CUTC, AVL9, ERGIC3, CNTN5, MXRA8, SPINK4, XKR6, KLF17, RORA, NARS2, TTC28, HS3ST5, PTGES3, PRAP1, HYKK, EEF1G, SSU72, FXYD7, RABGGTB, DYRK4, OXGR1, CHD9, TRAPPC11, WDR18, COL25A1, GTSF1, TBX10, PPP2R5A, SUPT20H, STPG2, AGFG1, DLGAP1, STIM2, FAM90A26, CRTAC1, DNAJC18, DOCK7, ZFP14, PMS2, OVCA2, ZFP91, SZT2, FGD3, DHRS9, KCNH6, EXOC5, COL1A1, ANKRD6, CP, DNM3, CEP250, MIF, ATP8A2, DNAH11, MXRA7, CNTLN, ITGA3, KIF27, CPNE8, LRP1B, PEMT, TRANK1, ATR, MEF2D, KATNBL1, PTPN21, PRPF18, NCKAP1L, CORIN, CABIN1, ADARB2, CSAD, FBXO24, FARP1, FLI1, DUS1L, GLYATL3, CLEC9A, LPXN, ZBTB44, TMEM260, MRS2, CARMIL2, ENKD1, SLC17A7, SCARA5, RHOBTB3, ESRP2, BRIP1, METTL24, NELFCD, PLAUR, SRGAP1, FXYD5, NAE1, RCL1, PSMC5, MKLN1, SMYD2, CNTN1, ATL2, GRAMD1A, TMEM259, ESRRA, ZNF444, RAI1, DCDC2C, ASIC5, YWHAH, RSRC1, LRRK2, MIGA1, CD79B, ZSCAN10, LAMB1, EML3, LRRIQ1, A2ML1, GPR85, EPM2AIP1, KIF26A, PI15, IFNLR1, REEP3, PRMT7, CATSPERE, TAAR1, KCNJ6, MROH2B, MSH6, GPRIN2, TMEM117, CFAP44, TPRG1L, CSMD3, SCMH1, RSPH9, SERGEF, AUH, PDGFRL, RGMA, KAT14, ZNF839, SH2D7, TBC1D16, GRIN3B, DMRTB1, PSD, USP33, HOXA4, LMNTD2, GABBR2, DUS2, PAPPA2, AK5, PSTPIP2, PHRF1, TTC14, LHCGR, FOXI2, TRAF1, MAP3K2, IL23A, PCYOX1, LNPEP, MGAT5, SNRPG, GKN1, ADAM2, CCDC171, SPATA2, TMEM132D, KASH5, NAV3, ABCA7, SWT1, RPA2, NAALADL2, TSLIG3B, DDX46, ACVRL1, CNKSR1, RRM2, IMMT, IL36RN, GFPT1, KCNE4, KCNK10, NUP35, LIMCH1, TRIM71, LRRC4C, ADIPOR2, NXF1, ZSCAN32, TOX2, TBC1D23, GLRX5, STAT2, PIK3C2A, RWDD4, IL22, GIMAP1, SPATS2L, ST6GALNAC1, PRDM16, GABRB3, COPA, CSN1S1, CBX5, MACROD2, ZNF646, POGZ, SLC22A7, LRP2BP, MVB12A, CEP85L, MTX2, ANG, PIAS1, ALOX12B, MCC, GOLPH3L, LINGO2, CLEC2B, CHMP4B, TENM3, KDM4A, TMEM63C, BIN1, ATP11B, RIC1, APIP, TPMT, PARD6G, CD53, PTGER1, COLEC12, NUDT16, SOBP, NEGR1, TTC39A, NCSTN, MORC1, IL36B, RYR3, MIDEAS, SOST, CSNK1G2, KCNIP1, SORCS3, ANKRD7, TMED7, SLC6A11, ADAMTS14, SCAMP4, AMHR2, TECR, SV2A, PCOLCE, TBC1D1, DPEP1, FMO4, XPR1, SAAL1, HDLBP, CHCHD5, CACNA1B, CINP, PAPOLG, CAPN1, NANP, NEK1, NDUFB3, LRIF1, CCDC18, BAIAP2L1, COG2, PLSCR4, ITGB7, CRB3, LIMD1, IFIT2, TTC7A, LMX1A, RNF121, GPC5, CRLS1, MRPS11, CCDC39, ZDBF2, NDUFA2, DOK5, HACE1, BCAT1, TRDN, KLF11, UBXN1, SPINK8, PPP1R9B, MTPN, USP43, DND1, DOCK9, NPAS3, TEX9, VWC2, EPAS1, GLCE, SLC6A1, COMMD8, UTS2, LRRTM4, MSH4, GPC6, PACRG, TAFA1, SMIM13, CCDC185, STX8, LSM12, MEI4, MAP3K20, DLD, KCNQ5, ANK2, SEPTIN7, MYCBP2, ST3GAL3, METTL16, CADPS2, FKBP2, MMP16, MMP17, LYRM2, PHAX, BTG4, CSKMT, PRG4, BBS7, ZBTB3, EPB41L1, HARS2, ARHGEF16, TLL2, GTF2I, FER, IL18BP, ZNF597, SLU7, ACD, IRF7, UPK2, CDH22, ST6GALNAC5, IQCE, SNX25, VWDE, STX4, EEF1E1, ALCAM, MEGF6, STON1, TUBB1, DCXR, PIGC, DDX5, TLL1, BACE1, TMED5, SYT15, PDE4D, CIBAR1, GIMAP2, NMBR, BCAR3, TTYH3, MRPL20, ZNF599, NT5DC3, HARS1, ALG5, NEK7, HIVEP1, MEPE, DPF3, FTSJ3, EZH2, TRMT1L, GRIA4, AGBL1, PLEKHA3, LARGE1, G6PC3, OSBPL6, FOXO6, AMTN, EMP2, DAP, DESI2, UNC13C, FARP2, SORCS1, BRCA1, SORBS1, NR2E1, PTPRD, SUMF1, NALCN, ADGRL3, CENPL, NAA60, SNX31, KCNQ3, POU2F1, AK8, DSTN, SF3B1, IQSEC3, CACNA1I, FEM1B, ATP5F1E, FAP, POLR1A, PER3, SP4, MTA2, ANAPC10, CDH8, UBR5, MNT, CPA5, MLXIP, INTS5, HSPA8, TP63, FAHD1, CALY, SERPINA4, PSAP, NUDT8, HACD4, CS, XPO5, TUT1, KCTD18, GTF3C4, LRRC45, BBS9, SMARCD2, HNRNPA1, NELL1, LRIG2, SGSM3, ADSL, WDR55, SLC17A4, KDM1B, LRRN4CL, STRAP, AKAP3, TESC, CROCC, DHX15, NFE2, NOD2, NNT, NMNAT2, SEC16A, CDH18, HPS3, BTBD2, CEP85, LONRF1, ERGIC2, AGBL4, AMZ1, PROB1, KIF5C, MBOAT2, NRF1, RNF148, COQ10B, NCAM1, PTPRU, FAM47E, LRRC73, RALYL, GSE1, SLC16A6, DUSP19, VWA1, THADA, ENTR1, KYNU, SCG2, CHN2, GPBP1, DHRS3, RRBP1, NECAP1, ABHD17B, ERCC3, PDE10A, TTBK2, KCNMB4, BST1, PRMT3, TFR2, DDX28, MACF1, HDAC5, MRPS35, EDIL3, HOXA7, CHRM3, CTU2, NEO1, ADAMTS12, TMEM106A, CELF2, NFE2L3, RXFP1, CNOT12, ARHGAP15, BCL9L, KLRF1, ALG14, BAD, WASF1, AGFG2, TRAP1, NOTCH2, CDH9, SNX15, SLC17A1, ATP8B3, STK39, CTSZ, CHRNG, SLC25A22, ZNF596, RPS12, F11R, CACNA1E, CACNG2, RBL2, NOL11, BZW1, CCDC102B, RGS6, AAK1, ELP4, KCNMB1, TAF6L, KAT8, DDX31, LALBA, ZDHHC13, ZSCAN20, F3, FAM222A, GNA12, NUDT6, RIOK2, DEAF1, RAD54B, AURKAIP1, KCNAB1, GNL2, EPHX1, POLG2, NEIL3, CCNL2, CNTN4, IL36G, XKR5, BCL2L11, SLC7A2, FBN2, ALDH7A1, DLG2, GATD1, ANKRD33, RAC3, MANSC4, FBXO21, PRSS56, MEAF6, ADAT3, ASTN2, SIX6, RSBN1, DDX6, KCNIP4, HPN, ANKRD31, HIPK1, CPA1, ZNF385B, ZRANB3, STXBP4, RRM2B, MAP2K5, STC2, PELI2, EPG5, INPP5E, CAMTA1, GDF5, NDEL1, PRKD3, TBC1D4, REP15, CNTNAP2, PPP1R17, CHDH, POLR1C, ACSBG1, GALNS, B3GAT3, RNF182, USO1, CDT1, WBP4, CTDSPL2, ANKRD37, SSBP2, NRG3, DAB1, IL26, ASPSCR1, EPHA6, TPR, BRWD1, SMG6, ARHGAP27, GNG3, DNALI1, MCFD2, STK33, CEPT1, MIB2, KCNA10, TERB1, CEP41, ZNF804A, CEP95, MCF2L2, EFCAB12, CLEC7A, TIMM50, FUOM, VIRMA, ESF1, BMP5, EXOC6B, HORMAD1, CENPX, IGF2BP2, CHCHD3, RHAG, SP1, IRF4, ZNF570, SLC2A13, DCC, CPT1A, NCOA5, SPMIP10, UNC13B, OVCH2, AGBL5, EIF3E, FBXL5, ELF1, NOAZFP, KLF16, MOBP, RASSF7, PRELID3B, MRPL46, WDR11, MZB1, FNDC10, DUSP22, FUT9, DNAJB1, TRPC4AP, CEP295, ENOX1, GLYR1, TMEM240, RBFOX2, KBTBD3, JPH2, SYNE3, OTX1, WNT8B, TMC3, SCN3A, PIEZO1, FKBP7, TBC1D5, MAP10, DUSP1, CD40, CNN2, SLC1A3, PPP6R3, RNF144B, ZBTB20, NDUFB8, SEC16B, EPB41L3, ST6GALNAC3, IL36R, NECAP2, ESRRG, FHIT, PRSS8, SHANK2, IL17RB, QPCT, MAD2L1, STX5, IK, SLC28A3, RAD50, NGB, C5, VANGL2, FAM124B, RARB, MDN1, CLNK, DPH1, MYH7B, TTN, MEX3B, GNA13, PDHX, NDN, ROR1, SCML4, PPP1R21, PTPRO, CHI3L2, ROBO1, CREBBP, GALNT18, FREM2, EIF3G, APRT, CLASP1, KIAA0319, SAP25, PTH2, THRB, GPATCH8, SLC30A9, EML4, MTF2, APC, SPAG4, ELAVL4, PDZRN4, GCNT4, EPS8, UBL3, SAMD14, SMPD3, DLL3, ATP10D, ADCY1, RNF8, PTP4A1, SKAP1, HTR1B, KNSTRN, FOCAD, SAXO6, TTC24, MFAP3, ABCB5, SLC1A7, ZNF569, DCDC2, BRINP3, SAC3D1, SOX5, KCNMA1, PECAM1, DENND2A, SLC30A10, MTMR11, SUPT5H, DDX42, WDPCP, EYA1, MAD2L1BP, SLC23A1, PIK3AP1, SNX20, DNAJA4, AMOTL1, IQGAP3, SPICE1, MARVELD3, INO80D, MTO1, TGFBR3, EIF2AK1, ZNF503, AFG2A, UBAC2, AUTS2, ZBED8, TMEFF2, IL1R1, HDAC9, CPLANE2, POLA2, CHD2, ITPRID1, KCNV1, SEMA3A, THAP2, GUCY2D, PSKH2, SPATA24, TMEM223, GKAP1, EPHB2, SGSM2, AMZ2, SESN1, GRHL3, SLC20A1, TBX20, EEF1A1, TMEM150B, TBC1D2B, PRSS53, YARS1, ALDH5A1, TAS1R3, UFSP2, TCEA3, CLVS1, PPP1R14B, ODR4, RNF168, EXOC2, INHBA, S1PR2, ABHD17A, PPM1L, OVOL2, PRDM1, CCDC126, MBNL1, C7, ZNF829, ABCD3, PCDHAC1, FGF2, DCAF7, ADAM23, TMEM278, FAM193B, NFX1, FREM1, HPSE2, CAMLG, POMT2, RPS6KA2, PXYLP1, PLXDC1, LPCAT3, SOS1, TEX10, SEC24A, YIPF3, DLGAP4, TRDMT1, ZFAND3, TMCO6, NAALADL1, GNAI1, MAGI2, PWWP2A, EPS15, MET, DVL1, PTPRT, CCDC88B, SLC25A36, CUEDC2, LRRC8D, POT1, NADK, SNX29, PRKRA, OXR1, TMEM63A, SFSWAP, CSN2, GATA2, FAABTP, DBF4, MOSPD3, FRK, RSPO3, KMT2B, MYO3B, SDK1, FBXL17, LAMTOR1, DZANK1, RYBP, TBC1D2, E2F3, SASH1, ZNF423, TRAK1, DUSP3, ZC3H14, ZNF181, ITGA11, TLCD4, DNAH5, KANK4, DYNC1LI2, CDHR5, ARL15, IVD, KLHL20, ADRA1D, PRR13, TBX2, AGT, MUC7, ARHGEF28, LPAR6, FXR1, TUSC1, FOXP1, DNASE1, KLHL42, RGL1, KCNT2, HOXA5, ERC2, MAP3K9, SNN, WDR41, SPTSSB, CLMP, PKN1, ACTN2, PCDH20, CDIP1, PTPRN2, NDUFAF5, PIGK, PRTG, TXNDC11, PTPRB, CEND1, PRDX6, BCAS3, ZNF213, NRXN1, TCF3, MAPRE3, FAM111B, ACADM, CFLAR, TUBB4A, IFT122, FAM110D, LRP5, BOLA1, EHBP1, PTTG1, SGCZ, SLCO5A1, ACTR8, ADAMTSL3, NR3C2, SKA1, LIPC, TPH1, MYH10, UST, PARVA, PICALM, EMC2, CTDP1, FAM174B, TRMT112, SMAD9, CDC40, KCNG2, STAB2, MCM8, MREG, PACSIN1, CBFB, ZNF280B, MTR, TBC1D19, PJVK, TSPAN13, GPR137, PACC1, GFOD2, SEC31B, ANXA5, ADM, CLEC4E, ETFDH, RUNX1, PHF19, LRCH4, DDX10, FBXO11, LRRC43, CPTP, HNRNPUL2, TEX2, KMT5C, ETV1, IQCH, ZFC3H1, USP32, PCDHB15, CES4A, SSRP1, PTPN6, RBFOX1, RAB21, DISP2, NUP58, MPRIP, DEUP1, SUSD4, CFAP52, RELL1, PTPRJ, DST, RNF166, IGFBP3, RPS10, HS6ST3, ABCB11, HYI, ZNF30, BLOC1S5, FBXO3, NPR3, PHKB, CCR4, PTCD3, GTF2A1L, STK25, ANAPC15, PMPCA, TPK1, GTPBP2, GJE1, KALRN, CCDC178, ZNF740, FAM114A2, NUGGC, FBXL15, IGFALS, S100PBP, ZMAT2, UGP2, R3HDM1, IREB2, CSMD2, ZAN, CNTN3, ETS1, EMG1, DPEP2NB, PROK1, SRRM4, CHMP5, MEIKIN, PPFIA2, ZNF668, CFAP299, ASTN1, RAB3C, MEGF10, BOK, SNIP1, CPQ, CDCA7L, NEK11, PHB2, POP7, CDH12, ACTL8, FOXN2, DTHD1, USP50, HTATIP2, AIMP2, MEIOB, METTL14, GTF2IRD1, FBXO48, BCKDK, PRUNE2, IBSP, AGO3, RANBP10, ZNF205, SUCLA2, POLR2G, TSPAN19, AADACL3, ZBTB14, BCL11A, BPTF, EXOSC8, UBN1, LSM8, GIGYF1, BAG1, SCN1B, FGD4, BANF2, GABRB2, MED17, KCNK4, CTNNA2, MAN2A1, HOXA3, NTMT2, TLE4, PDE9A, NXPH1, PTBP3, GBF1, COL12A1, RALA, SMPDL3B, SPACA9, SLC25A38
